Source: Rummagene, which extracts columns of genes from supplementary tables. Genes are given as human symbols even where the study used another organism, and not in the table's order.

Genes (6): C2, C3, C4A, C5, C6, C7
Column: mmc1.docx-1-Cluster

Genes (5): C2, C3, C4A, C5, C6
Column: mmc1.docx-2-Cluster

Genes (7): AKT1, CDKN1A, CDKN1B, KRAS, STAT1, STAT3, TGFB1
Column: mmc1.docx-4-Gene_name

Genes (6): AKT1, EIF2AK3, NFKB1, POMC, RAF1, TP53
Column: mmc1.docx-5-Gene_name

Paper: PMC11252521
